Paper: PMC8652087
Source: Rummagene, which extracts columns of genes from supplementary tables. Genes are given as human symbols even where the study used another organism, and not in the table's order.

Column: Table_4.xlsx-Table_S4-name
Caption: There were 1,017 DElncRNAs, 7**4**  Detailed information of 2,161 DEmRNAs  Click here for additional data file
Genes (2128): PRG4 C2CD4B PVALB FMR1NB TEX15 TPH1 FAM89A FGF4 XAGE5 STXBP5L LY6L TUBA3E MYBPC1 CBX2 MLIP KCNE4 GRIN2B AGBL1 OVCH2 TGFBR2 LRRC31 GNG13 R3HDML SPTB KBTBD12 SLC1A1 CXCL10 NCAPH OR2B6 KIF14 ZG16B HOXA6 NAA11 CLEC5A CRABP2 GDF15 GDPD2 KCNJ16 GC TCEAL5 ALAS2 DCAF8L2 ACACB H2AC11 KPNA7 KCNA1 ADAM33 NTMT2 MAPK15 NAT16 HORMAD1 CD34 TMEM179 XPNPEP2 GLYAT KIF18B MTNR1B SYN1 TMEM132C ZMAT4 ADRB2 KLK14 LIPM CLDN19 FIMP1 ALPP KRT34 CTNNA3 H2AC14 MAGEB1 TRIM59 CDO1 COL2A1 MAD2L1 SLC17A9 FSD2 ITPRIPL1 LCN6 RYR1 PLSCR4 LCE3D TINCR TRDN PAPPA2 PLPP4 SFTPB GDA C4orf54 SYT9 GINS2 SYNPO2 TFF3 CHST9 UNC45B S100A9 KIRREL2 LPL AARD PRR27 OTX2 SCN3A RIMS4 IL21 FAM149A PCSK2 ANKRD2 PRMT8 CDH20 KCNA7 LEF1 KRT6A IL17C SLC7A3 KIF23 TMEM151A DCT SCN4A ACKR1 LCE2A MYOM2 SACK1C TRIP13 DCD DHRS7C LPO ISG15 DDR2 SLC24A2 CLEC3A CST11 C10orf71 NOTUM GSTM5 SDS LRRC24 TFR2 UBE2C H2AC25 MYL11 FOXP3 ASB12 ZNF695 FSTL5 HELT COL6A5 ATP2A1 RSPO3 LAMP5 NICOL1 APCDD1 F12 APOA5 C8orf88 TCEAL7 RGS7BP MAGEA10 SPHKAP SAMD5 PLK1 SAA2 ERVV-1 PROC CFAP47 CYP2F1 ZIC2 TSLP TUBA4B LGI4 TNNT3 HSH2D TIGD3 VCX2 PROZ TPPP2 BRIP1 EBLN1 SAA2-SAA4 ITIH2 CCL24 GABRA5 ZNF280A STX11 ANGPT4 HTR1E UNC93A CALHM1 LCE1C AVPR2 POLQ P4HA3 LRRC2 GPRC5A PDE2A RRM2 ORM1 HAPLN1 SPRY2 EZH2 NEB CNGA2 H4C6 LYPD8 COL11A2 TPH2 PTH1R CST2 LILRB5 MAS1L STRA8 KISS1 GCGR MS4A6E UGT2B10 DIAPH3 GLDC CLEC6A CPA2 RUMY2 RXRG HBA2 SPC25 LCN12 AUNIP SPO11 SLC7A10 SLCO1B3 PLIN4 H4C12 HCRTR2 IQANK1 G0S2 MAST1 SLC16A6 SLC18A1 XAGE2 UHRF1 GJB2 MUC5AC PPP1R27 KCNJ3 TACC3 C10orf90 KCNJ18 NDRG2 JPT1 PITX1 LCN1 PRR20G CXCL11 RPL3L CCN4 NR5A1 FN1 DDX53 H2BC13 SOHLH1 SLC44A4 MAGEA8 DISP3 ACSM2B FGF23 SOX3 TRPM1 CHRNA4 LACRT TACR1 CILP2 EDN2 WT1 DST PSAPL1 CNKSR2 ZIC3 KCNIP2 H1-5 AOC1 MMP13 OTP CAVIN2 LHFPL4 BMPR1B CYSRT1 MYOD1 NBPF6 KPLCE DLX6 SFRP1 NXNL1 THRSP BMP3 KRTAP5-6 BUB1B ACTA1 SHCBP1 PSORS1C2 FAM163B BPIFA2 ENTREP1 BMP8A RNF150 HAS1 POTEJ ACADL ADM2 CFAP45 ZDHHC22 HSPB2 PDLIM3 PAQR4 IL17D BMX CASQ1 H3C4 CCL7 PRSS2 MYL1 UBE2S KIF15 CNTFR LMX1A PTTG1 MYH2 GBP5 CPA1 ZMYND10 KRT24 LYPD1 POTEC SYNGR3 GSTA3 TRIM54 ABCB5 KRT38 H2AC21 MEX3A VIT CCDC60 CLCN1 MYOCD CPLX2 TMOD1 GYG2 GPIHBP1 ASZ1 LCE2B RAB26 IGF2BP1 ZFR2 SLC18A3 RALYL LYPD4 PSG11 IDO1 PRR15 FAM135B SMR3B NR3C2 PCOLCE2 OR52E8 SMIM32 HPSE2 GAD1 TRIM63 ASIC5 KCNMB1 SACK1A NRAP CGA CD209 NDST4 PLAAT5 FOXD3 LGALS9C GABRQ SQLE CLSPN ACP7 HTR2C COL22A1 ELFN2 LCE2D GABRR3 PROX1 SLURP1 AQP1 TCHHL1 COL9A1 HMX2 PAX2 ADH4 TEX55 RPE65 BTNL9 MYOM1 CFHR4 SLIT3 STAB2 TRARG1 DMD KCNA2 TM4SF5 FMO2 FAM13A SPINK4 STARD9 INS SLN S100B FOS WIF1 CACHD1 INSYN2B GRIA2 HEPACAM HS3ST6 PPBP MALRD1 OPRD1 CD80 PAGE1 PKMYT1 SLC1A6 NKAIN1 SPRR4 MYOZ2 PF4 KRT2 TRIM43 H4C11 TMEM92 SBK1 RIIAD1 CRP SERPINB4 KRT16 CHRNB3 ANKRD1 MLC1 KY UNC13A ACTL8 ADAMDEC1 PGLYRP4 CRCT1 FCRLB PKDCC PPDPFL ABCA9 UCP3 AURKA CDH12 ACSM5 DEFB132 SCN9A MRAP ITLN2 FBXO43 C1QTNF6 KCNH2 LYVE1 SPAG6 AADACL2 ODAD3 KRT33B VCX3A RYR3 MYOG OR10A3 PTN TEX26 POU4F3 AGMO PLXNA4 CLPSL1 SEMG2 FAM9C TBX20 SACK1D SYT1 CEACAM5 CLMP LHFPL5 AKAP19 NKAPL UGT1A6 CXCL17 HSPB7 CLEC2A NOTO UNC5A HCN2 RGS6 SCRT2 HJV TMEM100 CX3CL1 ATP1B4 CKMT2 TMEM215 ZG16 ACVR1C STIL CHRNA9 VSTM2L SYNGR4 DNAAF3 CSTL1 COL1A1 FOXG1 CKM AOC2 CAT H1-6 CRISP1 CNN1 CDKN2A SAA4 ADGRF4 LRRC53 HSD17B13 MMP12 OTOR PPP1R12B TICRR CDKN3 NGB MISP PAGE5 GINS1 HDC SYT5 PGK2 MAEL CST9 PAK3 H1-4 APOC3 GPR19 ASB4 MATN2 RECQL4 LMNB1 BNIP5 CHGA SCN3B COL9A3 DGAT2 BLM SKA1 FGF5 HES6 H4C2 GRM8 EDN3 TBX15 CRYAB NEUROG3 CNTNAP3B DYDC2 CDK1 FGF2 CA9 CLXN KIT CPM CHGB SLC22A3 MIOX SPRR2F ELAVL2 F7 NDP ERVV-2 H2AC20 SERPINA9 UGT2A1 TMPRSS4 RDH16 CPB1 AOX1 CFB H4C3 FLNC RGS8 EPN3 KIF2C RGS7 DCAF12L1 CXCR2 SDR16C5 ATP2B3 SPC24 PSCA ANK2 ZIC5 COX6C BHMT2 PID1 LIN28B HOXB13 PRRG3 LAG3 PIERCE1 KPRP PADI6 ILDR2 KCNK16 KCNJ6 GNG2 TWIST2 APOLD1 RNFT2 PPP1R14A FLG2 IGFL3 COL25A1 AMTN C20orf204 SLC19A3 DMBX1 CA10 PENK CDSN STON1-GTF2A1L KL SRD5A2 TBX10 IFNL2 TEX13B MMP11 SGCA PYDC1 GLDN FXYD1 CLVS2 ACTN2 TNNI3 PAH SLC17A7 APOA1 FABP1 UGT2B4 CLDN5 MNX1 RDM1 STAC3 SLC36A2 BPIFA1 STMND1 TMTC1 HSPB6 APOBEC2 METRN TPX2 CCDC196 GAGE2A SEZ6L SCN4B HOXC12 GIP SPANXD PREX2 DMGDH GPD1 CRYBG2 BRSK2 SFTPA1 LHFPL6 CCL11 CENPU KCNH6 CRISP3 LY6H CFL2 CDC25A MAGEC2 CDH23 SLC16A7 GPR139 ZBED2 ASPA CEACAM7 CCDC78 CRACD PHGR1 DACT2 RIMS2 TYRO3 MAOA NOS1 LCE2C HBA1 KRT75 DUSP26 MS4A8 MMP28 SNTG2 KLHL29 ERCC6L ZIC1 CHRND KCNF1 F10 CCDC85A LIFR GNAT3 MSMB ASB15 SVOP HOXC13 MYBPH PLAC9 S100A8 CPED1 TRH ALDH1L1 LHCGR OTX1 CTAG2 SLC6A4 H4C4 SAMD11 RNASE10 KIF18A TMEM190 HS3ST4 PPP1R3A WNT7A SCN5A SKA3 HOXC10 MYOZ1 NPR1 GPR146 TSPAN1 FGFR3 ADAMTS1 SLC7A11 SLC30A8 TTK FNDC5 SIM2 P2RX6 RNASE7 SERPINA7 CLDN11 PRAC2 NKAIN4 PRR36 LRRC3B TMEM82 XIRP2 ORM2 TK1 CCNA2 KCTD8 CALY KNCN CACNA1S CAMP MAGEA9 MYADML2 CFAP107 CHRNG PTGFR CFAP99 COMP CST1 SLC7A5 LRRN4CL H1-3 XIRP1 CCL28 NUAK2 AOC3 POC1A LRRN3 ALDH1A1 DMRT2 NEUROD2 MYMX SLC5A5 KLHL31 ASB11 ENAM CLIC6 PFKFB1 SERPINB11 C1orf105 FGB MELK PEAR1 LCE1A SERPINA12 SORCS3 GALNT15 EPHB1 LVRN GYS2 IVL DLX5 UPK1A COL11A1 SIX2 CCDC141 SPRR2D FAT2 EPB42 CHRDL1 ORC1 ADRB3 NDC80 FHL1 AADAC C1orf141 NKX3-2 LRRTM2 ADAMTS14 MMP1 SLITRK1 HMCN2 TUBA3D ENTPD8 FOXH1 AKR1C1 KCNK15 FABP4 SLCO1C1 CNIH2 MMD OR4B1 TLX2 PLPPR1 ANKRD66 TMEM270 CORO2B SSX1 IGFALS RAD51AP1 CPNE7 EPYC ACOD1 MYLK GABRE GALR1 EGR1 MCAM C7orf33 NMRK2 SPTSSB PMCH SLC35G2 CCL20 SAA1 CELF3 GAGE1 ONECUT2 KLK4 NUPR2 CASQ2 ORC6 PIGR PHYHIP ARMC3 GPR37L1 HOXB9 LHX2 KLF15 ANLN AK5 DLGAP5 BPIFB4 LMOD3 FABP6 TAAR6 PIMREG GLP2R IGFL2 SLC17A8 SAXO5 MAGEA9B LCE1D HOXD12 LOC102723475 CCNE1 H2BC14 RMI2 OLR1 SCN2A PYGM KIFC2 KIF4A VWF TTN APOBEC1 CDHR4 DLL3 PNMA8C GFRA2 APOBEC4 GJD2 REG1A PGM5 CSH2 MMP10 TYRP1 ADGRB2 TMPRSS6 PCDH10 KIAA0408 FFAR3 PLA2G2F C6orf58 OASL H3C10 NEU4 C1QTNF9 MTURN KRT3 ALKAL1 LDB2 CYP2A13 HOXA4 SCG3 ERICH4 CTNNA2 TMEM37 RBMXL2 TACR3 GNG11 AKR1C3 UTS2B P2RY12 FAM111B WDR72 LRRC39 PER1 ASTN1 ANXA1 ADAMTS19 HRC FCRL4 H3C11 CA3 MAPK8IP2 FOXD1 LCE1B MAGEA6 EGR2 GAL CDCA3 FAM162B PLEKHD1 GPR17 PEX5L TSPAN7 KRTAP9-4 SLITRK6 PNMA5 GPAM BARX1 DNAAF6 CDCA2 DMRT1 CPN1 PLA2G4D RHBG LRRC46 DNAJC12 TAS1R3 MYBL1 OCSTAMP ASCL2 LCE1F H2BC18 PNMA6E HMX3 CSAG2 CLEC3B H2BC9 STRIT1 ZBBX SPACA7 CABP7 IFITM5 MYL3 CNTNAP2 RHBDL1 NPY MRLN SYN2 ZAN DNASE1L3 SIX3 GCNT3 HTR3A KCNB1 PYCR1 CADPS GABRD INHA B4GALNT2 CNGA3 LRRC38 NPBWR1 ADAMTS5 TYMS TP53AIP1 AIPL1 PNMT MT3 TRPM3 FBN2 BARHL2 HJURP MUSTN1 C11orf97 ARHGAP11A HBG2 GADL1 HAS3 LINGO1 SCUBE3 CBLN2 KCNK9 ALX4 MGLL MTFR2 GNAL SLC8A3 SGCZ EMX1 SEMA3G H2AC4 TPTE HOXC11 APCS SVEP1 LRTM2 LTB SERTM1 IRS4 ADAM18 URAD NRN1 ANGPTL1 S100A14 CCL21 IL36RN RDH5 DKK1 TUBB4A RELN CDC20 TMEM132E MC5R CELSR3 AKR1C2 CSRNP3 NNAT MRGPRX2 JAKMIP1 MYF6 SLC6A5 CA4 SEMG1 KCNJ4 ENO3 S100P OTOG SMPX FANCI USP44 HMGA2 SLC4A10 SOX2 SYT14 HHATL H2AC18 NUF2 INSYN2A GMNC CD177 SPEF1 H2BC21 TMEM229A PFKFB3 DIPK2B S100G FABP9 C11orf86 UTS2 EDNRB SPX PAK5 VIL1 IQSEC3 GHR SYNM SPACA4 GJA3 KCNG3 ASB10 PIF1 NTS TGM3 MEDAG GRM4 TBR1 CT83 PRKAR2B RBP7 KIF20A TMEM220 LRRC73 HSD17B6 LCE6A APLP1 CREB5 MEPE MMRN1 NXPH4 CNTN5 TPD52 AQP7 ABCA6 TGFBR3L GP2 CFAP20DC ACKR5 PRRT3 CFHR5 TMEM145 SGO1 DPT CSAG1 TMEM252 ERMN AKR7A3 ABCB11 POSTN RCOR2 CST4 DCAF4L2 TLCD3B APOB SCN1A MYOC KIF11 IGF1 GNGT1 TMEM178A CETP KRTAP4-1 BCAS4 PNCK IRX6 PLN NEUROD4 TNNC1 MEOX1 TF CEP55 CLEC4G ASPNAT PLCXD3 KLK12 S100A7A ABCA8 MUC5B COX7B2 ARL14 NKX2-2 C1orf167 CHRNA6 FAM110D SMTNL2 CAPSL BPIFB6 CES1 H2AC16 MSS51 TNNI1 HS6ST3 NXPH1 TDO2 HHIPL2 DSC1 SIK2 CSMD2 CCL14 TECRL GNG4 OR1F1 C6 TNS1 LIX1 OGN F2 CCDC69 MYPN POU3F2 LGALS12 MICU3 DBX2 CCNP SYNPO RNF186 PADI1 NEIL3 SLC17A4 CAMKV CKAP2L ZP4 KRT86 TAGLN3 NSG2 DEPP1 EPO ATOH8 NPHS1 KNL1 MLXIPL C2orf78 VAX1 GIPC2 H2AC7 SLC8A2 CLDN25 CFAP141 ENPP2 PDCL2 CFAP95 RNF224 AKAP6 SUSD3 SCARA5 NEURL1 DEFB4A MAGEB16 MT1B ADH1A SLC2A4 GATA4 PRODH2 C14orf180 CADM3 KRT37 RAD21L1 KIR3DL3 CMA1 ELAVL3 CLGN ADGRD2 OLFM3 PAX7 CYP1A2 ZWINT CEBPA SSTR5 RAET1L NLRP7 SCT ABCD2 NMU MCM10 CXCL2 NBPF4 FOSB IHO1 SLC5A12 LIPF IGSF9 CEACAM6 DRC7 CDC20B RUMY3 NT5C1A ITM2A VGLL2 ZPLD1 C11orf87 CCR8 CLPS MYOM3 CACNG5 TEX19 ADGRG4 GPR158 TIGIT IL21R ACO1 OSTN CAV1 IAPP DUSP29 LEP TEX14 TNR CDH18 RET CAPS GHRH FGL1 DPEP1 PALMD KLHDC7B SCTR LHX5 ASCL1 SLC16A12 GABRA1 MAGEA4 SCX TEKT1 MATN3 ACSL1 LCE5A CEMIP CAPN9 MUC19 SNTN PPM1E EN1 NIPSNAP3B S1PR1 OR8A1 ISL2 BRDT KLF14 LDB3 VGF MS4A15 LRG1 MEOX2 PCSK1 ABCC9 CDC25C KIF1A COXFA4L3 MAGEC1 NKX2-5 SALL4 CROCC2 KRTAP3-1 TCF24 EPHA8 CYP26B1 SLC4A1 NPW CSRP3 HSD11B1 IFI6 KLHL30 PPP2R2C GPX3 MYH11 ANKRD30B DTX1 HASPIN HTR2A KIFC1 MOCS1 ROBO2 FITM1 GPR26 H4C8 LMOD1 SPDYC SPANXC RBFOX1 ABCB1 CLDN6 TNNI2 BPIFB2 ITGA7 TMEM171 TROAP CAPN11 TRPA1 IL20 TNIP3 ACTL6B CIDEC HSPA12A NPTX2 GTSE1 H2BC26 MYH7 NTNG1 WFDC10A MYO3B H2AC13 EBF3 ACTN3 FGF3 TXNIP RTL1 GPC3 LMOD2 RIPPLY3 TCL1B CREB3L3 PAMR1 CLDN8 RAD54L KRTAP17-1 HUS1B SMYD1 TBC1D21 C9 XKR7 RUNDC3A NPY2R CENPF AURKB BICDL1 KRTAP3-3 ESCO2 B3GALT1 TLX3 ATP1A2 C19orf33 MMP3 C1QTNF7 CRHBP PLG ADGRL3 CYP2W1 FBXL16 PRSS33 NT5DC4 HLF MAP3K19 KRT6C JPH2 HMGB3 NELL1 KLB GPRASP1 ISM1 IGFBPL1 SPMIP8 EGFL6 DMP1 LHX9 CKS2 TGM4 ANGPTL8 AMPD1 CCDC175 CAVIN4 NTF4 OR2L13 AMER2 SLC5A8 SRPX CLRN1 TMEM132A CDT1 NUSAP1 CDK5R2 ABRA ASB2 SMIM22 VMO1 FGF1 CRYBA2 MMP26 AMH CWH43 FOXA3 PROKR2 TGFBR3 TMEFF2 VRTN LGALS9B ARHGAP20 TRIM15 PADI3 H2AC12 MEIKIN MAPK10 CYP3A4 H4C14 CDH7 ALPI CCNE2 PRRT4 H2AP PGA5 ADH1B GDF9 KCNH1 MYO18B FGA MAGEA3 PCSK1N CRNN GOLGA8M IL6 POU4F1 C4orf51 KIF26B FRMD1 CRB2 CATSPERQ CAMK2N2 GARIN1B CD1A CLPSL2 CD300LG CAPZA3 H3C3 CYP21A2 ADHFE1 ATP1A3 PCLAF ADCYAP1R1 IFNB1 GATA5 GPLD1 CIMIP1 FCAMR CCDC3 FHL5 IFNL1 PRDM13 E2F7 SAPCD2 KLHL13 DPP6 MASP1 MYH8 SP7 SERPINB3 MFAP4 F9 SYT4 SHH CCNB1 GABRG1 TMC2 METTL21C TTR PGLYRP2 ACAN FAM47E-STBD1 A2ML1 HTN1 GTSF1 PYY RUMY1 YIPF7 PGLYRP3 IL17B NELL2 GCG NLGN1 MME H4C13 FAM228A LYZL2 ASB5 ENTHD1 CT45A1 CSF3 ANGPTL5 AKAP12 C12orf56 CREB3L1 KRT20 GNAI1 CDCA5 ASCL4 CFC1 KLHL1 MRGPRF SGCG RUMY4 PAFAH1B3 IL12B ZFP36 FBP2 PTK6 NMUR1 TMEM255A DLGAP2 ULBP1 TNNC2 PTGIS ADH1C AMZ1 COL17A1 KPNA2 TMIGD1 MAGEA1 SYPL2 E2F8 PRSS1 CENPE RHPN1 DYDC1 HAO1 CLIC5 PLPPR5 PLCZ1 PPP1R1A NIPAL4 SPMIP5 DEGS2 TIMP4 PAGE2B APOH HCAR2 JAM2 TEDC2 PRB2 INHBA SALL3 ELANE H3C2 RTBDN WDR38 ZPBP2 FOXM1 SMC1B VWC2L NRG2 ANGPT1 GLYATL3 CTHRC1 DNASE1L2 PNLIP SMTNL1 MAGEB10 SORBS1 NCAN PCK1 PRELP KLHL41 NCAPG CHL1 PDK4 SPANXB1 CBY2 MSLN CARTPT TCAP APOA2 ASF1B MFAP2 CFAP276 TNFRSF18 MYT1L RBMS3 VCX ISX STARD10 IL33 TRIML2 SLC25A34 DQX1 PDX1 NAT1 DOK7 SMKR1 CIB3 MAP1LC3C MGAT5B ZBTB16 FEZF2 KRT1 ESX1 UCMA CCDC178 SERPINC1 ZFP42 SH3D19 HIF3A DENND2A CYP2A7 ESPL1 RBP4 PDE11A EDDM3B CDC45 CST9L SBK2 LKAAEAR1 CYP2A6 COX6A2 MKI67 SLC15A1 CDC6 CACNA1B ITIH5 PRSS41 BMP2 CXCL9 WDR86 KREMEN2 PDZD2 PAGE2 IGFBP6 TFF1 CCNO WFDC6 MND1 H2AC19 CCDC187 H2BC11 SHE SSTR2 S100A2 KCNA4 RERGL C2CD4A IL17REL ROS1 SLC14A2 MYOT CASP14 EBF1 RAX GABRA3 C4orf50 KLHL33 SLC29A4 CAV3 RUFY4 FAM25A AGR2 EZHIP FFAR4 ESM1 CTSE MAB21L4 TGIF2LX CD36 KCNE1 GSN RLBP1 NTRK2 PI16 CIMAP1C INMT LSMEM2 FGD3 CT45A10 CYP1A1 BRINP3 SPAG5 DIO1 ARTN TRIM67 H4C5 SEL1L2 KRT35 MROH6 TRIM49 PALM2AKAP2 VTN TPRN FREM1 GPR6 CDKN1C TLCD1 MB CACNA1H NPNT DMRTA2 FOXP2 DEPDC1 H2BC5 DMRTC2 KRT78 HSPB3 CYP19A1 ITPKA MRAS BUB1 SEZ6 NETO1 AMER3 CST6 DPYSL5 FAM13C SERPINB7 ALPK3 CHST1 H1-1 ECRG4 FGG CDCA8 H3Y1 SP8 CALB2 SOX11 PASD1 NWD2 OR52E6 HPN CFD BIRC5 CABP1 CGB5 SMIM10L2A HRG ZNF716 UMODL1 ANKRD22 C6orf15 ITLN1 NRG1 RTP3 DTL HCAR3 ECM2 EME1 GRIN2D ACTC1 SULT1C3 C8A MYLK2 FGF21 PAX1 CNMD MYBL2 SOD3 KRT77 E2F2 H3C8 PSG9 SSX3 NKX2-3 KCNJ10 PRR35 CALML5 PIK3C2G HOXA5 LHX3 H2BC3 FAM9A PLIN1 MUC1 CENPI H2AC17 TNMD LIPE KRTAP21-2 TOP2A MYH1 HTR1D MAGEB2 KIAA0319 IFNL3 IL4I1 BFSP2 C6orf118 GPBAR1 SRL NPR3 HAND1 UNC80 PRLH ALPG SYNE3 PAQR9 SLC22A12 SPTBN1 LRRIQ4 GABRG2 PKHD1L1 RAMP1 MAB21L1 ALDH1A2 KLF4 C3orf80 HMMR SMCO1 PDE3B BGN GABBR2 MRGPRX3 GFY GSTA2 TERT TRHDE DEPDC1B SCG2 HRH3 ADIPOQ RAD51 CACNG2 GAL3ST2 PRC1 COL10A1 TONSL ADAMTS20 ABI3BP SCN11A UCN3 ANGPTL7 CLCA4 EBF2 DPPA2 CST5 KRTDAP GPHA2 IL9R DOCK11 ADAM7 H2BC17 EFCAB3 H3C13 HOXA2 SPRR1B AQP4 CCKBR ELSPBP1 CLDN9 HSD3B2 SPOCD1 GBX2 FZD4 FSD1 COL6A6 PARD6B CNTNAP3 MUC13 SYNDIG1 UBE2T MCIDAS RHOXF1 EIF4E1B FSIP1 PGAP4 GNG3 ANKRD53 IBSP KRT31 MOG CACNG4 NCCRP1 TP63 MYL2 SBSN SLC27A6 CIDEA MMP27 CFAP65 PLAC1 OIP5 FEZF1 H4C9 SPIB ZNF560 FBXO40 ESR2 ADAM8 LEPR BEX1 ASPM TLX1 VSTM2A ETV7 GHSR SMR3A BPIFB1 KLHL40 PRB1 MAGEA12 DEFB126 SLC38A8 ARNT2 UGT1A10 SERPINA6 HPDL ADRA1A NKX6-1 NEK2 CSMD3 OLIG2 H3C7 OXTR CSAG3 CCL16 STAR S100A7 OLIG1 MYBPC2 LRRC15 SCN2B LHX1 KCNG1 H4C1 C1orf94 TNXB AGR3 SHISA8 E2F1 ANKRD29 KCNK1 PACSIN1 TUBB3 BPIFB3 MIEN1 AHSG IL19 AADACL3 MKRN3 DES MYH6 KISS1R FAM216B SCGB1A1 VEGFD IQGAP3 REG4 INSM1 SCGB1D4 FTHL17 SEMA3D MYT1 MMP9 EXO1 CAV2 APOBEC3B SYT13 BMPER PPARG MYZAP NAALAD2 LRFN2 IGF2BP3 FDCSP MAMDC2 TESMIN PBK H1-2 IGSF10 WASF3 FADS6 SGK2 MAGEB6 MT1H MAGEA11 DLX4 TRPM8 PRAME COX7A1 CMYA5 GFAP ART1 CCNB2 MINDY4B CDH2 NEUROD1 LIN28A OTC CAMK2A PRR11 GDF10 EFNA2 SCRT1 SLC22A24 UNC5B KNG1 DLX2 SLC16A3 LAGE3 FAM107A STATH FGFBP2 KCNQ2 SRMS GRIA4 F13B GPRIN1 KRT81 OR56A3 TSHZ2 AKAP14 BCAS1 PRM1 TNFRSF9 CENPA IDI2 SOX17 SLCO1A2 SHISA9 FOXJ1 SHOX CHP2 ADGRD1 IGSF23 MOGAT1 AMY2A HBB SPP1 MUC2 CHST6 UGT2B28 ABCA10 H3C12 TUBA3C H2BC12 SLC6A19 CCDC185 SLC7A14 MUC21 TRPM5 CAPN3 CENPM RTKN2 HOXA7 FAM180B SLIT1 HAGHL NSG1 CTXN1 AJM1 JPH3 INA PDE1C TPSG1 ALDH2
